Paper: PMC6233272 (part 1 of 3)
Gene lists read by software from the paper's tables and supplementary files (Rummagene). Names were converted to human gene symbols, whatever the organism studied; row order is not kept.

Column: 12864_2018_5213_MOESM5_ESM.xlsx-HF-DEGs-Additional_File_5_Table_S4a_DEGs_for_adjusted_gene_expression
Caption: There are 2934 HF-DEGs (1472 upregulated, 1462 downregulated; Fig. 3a, Additional file **5**)  Table S4. DEGs for adjusted gene expression. DEGs for adjusted gene expression. DEGs at FDR ≤ 0.05 in HF-DEGs, DCM-specific, ICM-specific, DCM vs ICM. (XLSX 797 kb)
Genes (2466): AAAS, AAK1, AARS1, AASS, ABCA2, ABCA8, ABCB6, ABCC9, ABCD4, ABCF2, ABHD11, ABHD14B, ABHD18, ABLIM1, ABR, ABTB1, ACAA2, ACAD10, ACAD11, ACAD8, ACADS, ACAP1, ACBD5, ACCS, ACKR3, ACOT13, ACOT2, ACP1, ACSF3, ACSL1, ACTA1, ACTB, ACTL6A, ACTN2, ACTN4, ACTR10, ACTR1B, ADAM10, ADAM15, ADAM23, ADAMTSL5, ADCY9, ADGRA3, ADH1A, ADH1B, ADIPOR1, ADPRHL1, AEBP1, AFF1, AFG3L2, AGA, AGO2, AGRN, AGTPBP1, AGTRAP, AHCTF1, AHCY, AIFM1, AIG1, AK1, AK2, AK3, AK4, AK6, AK9, AKAP1, AKAP13, AKAP8L, AKIRIN2, AKR1A1, AKR1C2, AKR7A2, AKT2, ALAS1, ALDH1A2, ALDH1L1, ALDH4A1, ALDH9A1, ALDOA, ALDOC, ALG8, ALKBH7, ALPK2, ALPK3, ALS2, AMD1, AMDHD2, AMN1, AMOTL1, ANAPC11, ANAPC2, ANAPC5, ANAPC7, ANK2, ANK3, ANKH, ANKRD1, ANKRD11, ANKRD13C, ANKRD17, ANKRD23, ANKRD28, ANKRD40, ANP32B, ANTKMT, ANTXR1, ANXA4, ANXA7, AOPEP, AP1M1, AP2B1, AP2M1, AP2S1, AP3S2, AP4M1, APBB3, APEH, APH1A, APLP1, APLP2, APOA1, APOBEC2, APOLD1, APOO, AQP1, ARCN1, AREL1, ARF1, ARFGAP3, ARFGEF1, ARHGAP1, ARHGAP21, ARHGDIA, ARHGEF1, ARHGEF10L, ARHGEF17, ARID5A, ARL1, ARL2, ARL2BP, ARL5A, ARMC6, ARMCX2, ARMH3, ARPP19, ARSA, ART3, ARVCF, ASAH1, ASB11, ASB15, ASB18, ASB2, ASB8, ASCC1, ASMTL, ASNSD1, ASPH, ASPN, ATAD1, ATE1, ATF7, ATG3, ATG4B, ATL2, ATN1, ATOH8, ATP2B4, ATP5F1D, ATP5F1E, ATP5MC2, ATP5ME, ATP5MF, ATP5MG, ATP5PO, ATP6V0B, ATP6V0C, ATP6V0E2, ATP6V1H, ATRAID, ATXN2, ATXN2L, AVEN, AZGP1, AZI2, AZIN1, B3GALT2, B4GALT2, B4GALT3, BABAM2, BACC1, BAG3, BAG6, BANF1, BAZ2A, BAZ2B, BBIP1, BBLN, BBS4, BBX, BCAM, BCKDHA, BCKDK, BCL11A, BCL2L2, BCL3, BCL6, BCL6B, BCL7B, BCL9L, BCLAF1, BECN1, BEND7, BGN, BHLHE40, BHLHE41, BID, BIRC2, BLCAP, BLM, BLVRA, BMAL1, BMERB1, BMI1, BMP4, BOD1, BOLA2, BORCS7, BORCS8, BRICD5, BRK1, BRMS1L, BSCL2, BTBD1, BTBD2, BTF3, BTG1, BTG2, C10orf71, C11orf68, C12orf57, C14orf180, C16orf89, C19orf47, C19orf53, C1QBP, C1QTNF5, C1orf122, C1orf198, C1orf54, C22orf39, C3orf18, C5orf15, C6orf136, C8orf76, C8orf88, C9orf72, C9orf78, CA4, CAB39L, CACNA2D3, CACNB2, CACYBP, CADPS2, CALCOCO2, CALU, CAMK2B, CAMLG, CAMTA1, CAND2, CAPN3, CAPNS1, CAPRIN2, CAPZA2, CARD19, CARD8, CASKIN2, CASQ2, CAVIN1, CAVIN3, CBLB, CBS, CBX1, CBX3, CBX5, CBX7, CCDC12, CCDC149, CCDC159, CCDC25, CCDC47, CCDC69, CCDC80, CCDC85B, CCDC85C, CCDC91, CCDC92, CCDC9B, CCN1, CCN2, CCND1, CCND2, CCNDBP1, CCNL2, CCPG1, CCS, CCT4, CCT6A, CD151, CD58, CD59, CD63, CD74, CD81, CD9, CD93, CD99, CD99L2, CDC26, CDC27, CDC37, CDC42, CDC42EP5, CDC42SE1, CDH5, CDIP1, CDIPT, CDK10, CDK11B, CDK17, CDK4, CDK5RAP2, CDK5RAP3, CDK9, CDKN1A, CDKN1C, CELF1, CENATAC, CENPB, CENPT, CENPV, CEP104, CEP112, CEP170, CEP63, CEP70, CERK, CERS2, CERS5, CES2, CFAP20, CFAP298, CFAP410, CFDP1, CFLAR, CGGBP1, CHCHD10, CHCHD2, CHCHD3, CHCHD4, CHCHD5, CHD2, CHD4, CHID1, CHLSN, CHMP1A, CHMP3, CHMP5, CHORDC1, CHTOP, CIAO2A, CIBAR1, CIMAP1B, CIRBP, CISD1, CISH, CITED4, CKAP5, CKM, CKMT2, CLASP2, CLCC1, CLCN3, CLDN5, CLEC3B, CLGN, CLIP1, CLK1, CLPX, CLSTN1, CLTA, CLU, CLUH, CMAS, CMC2, CMC4, CMTM3, CNIH1, CNOT1, CNOT2, CNOT7, CNOT9, CNPPD1, COA4, COA5, COG4, COG5, COL12A1, COL15A1, COL16A1, COL1A1, COL1A2, COL3A1, COL5A1, COL7A1, COLQ, COMMD1, COMMD10, COMMD3, COMMD4, COP1, COPA, COPB2, COPG1, COPRS, COPS2, COPS3, COPS5, COPS7A, COPS7B, COPS8, COPS9, COPZ2, COQ10A, COQ10B, COQ2, COQ3, COQ4, COQ6, COQ8A, COQ9, CORO1C, COX14, COX15, COX17, COX4I2, COX5B, COX6B1, COX6C, COX7A2, COX7A2L, COX7C, COX8A, COXFA4, CPD, CPE, CPNE3, CPQ, CPSF1, CPSF6, CPSF7, CRADD, CREG1, CRELD1, CRIP1, CRIP2, CRTAP, CRY2, CRYM, CSAD, CSDE1, CSF1R, CSGALNACT1, CSNK1A1, CSNK1E, CSNK2A2, CSNK2A3, CSNK2B, CSRNP1, CSRP1, CSRP2, CSRP3, CSTB, CTDSP1, CTDSP2, CTDSPL, CTF1, CTNNA1, CTNNB1, CTNNBIP1, CTSB, CTSK, CTSZ, CTTN, CUEDC1, CUL2, CUTC, CWC15, CX3CL1, CXCL2, CYB5A, CYB5B, CYB5R1, CYCS, CYLD, CYP1B1, CYP2J2, CYSTM1, CYTH2, CYYR1, D2HGDH, DAAM1, DAPK3, DARS1, DAZAP2, DBI, DBNL, DCAF11, DCAF15, DCAF5, DCAF8, DCAKD, DCTN2, DCUN1D5, DDAH1, DDAH2, DDB1, DDIT3, DDIT4, DDOST, DDR1, DDX39B, DDX41, DDX49, DDX5, DDX56, DEF8, DEK, DELE1, DENND6A, DES, DESI1, DFFA, DGUOK, DHCR7, DHPS, DHRS7, DHRS7C, DHX9, DIAPH1, DIPK1B, DIRAS1, DIS3, DIS3L, DLG1, DLGAP4, DLST, DMAC2, DMAC2L, DMAP1, DMD, DNAAF5, DNAJA3, DNAJB11, DNAJB2, DNAJC1, DNAJC11, DNAJC19, DNAJC21, DNAJC8, DNM1L, DNM2, DNPH1, DNTTIP1, DOCK6, DOK7, DPAGT1, DPM3, DPP8, DPP9, DPT, DPY19L4, DPY30, DPYSL3, DRAM2, DRC4, DRG2, DROSHA, DSP, DTX3, DUSP1, DUSP28, DUSP3, DUSP6, DUT, DVL1, DYM, DYNC1H1, DYNC1I1, DYNC1I2, DYNC2I1, DYNLL2, DYNLT1, DYRK1B, DYRK4, DYSF, EBAG9, EBNA1BP2, ECHDC1, ECHDC2, ECI2, ECM1, ECM2, ECPAS, EDF1, EDNRA, EEF1B2, EEF1G, EFEMP2, EFHD1, EFNA1, EFTUD2, EGFL7, EGFL8, EGLN1, EGLN3, EHD2, EI24, EIF1, EIF2A, EIF2B3, EIF2S1, EIF2S2, EIF3A, EIF3F, EIF3J, EIF4A3, EIF4B, EIF4E, EIF4E2, EIF4E3, EIF4EBP1, EIF4EBP3, EIF4ENIF1, EIF4G2, EIF4H, ELAC2, ELF1, ELF2, ELN, ELOB, ELOC, ELP2, ELP6, EMC1, EMC10, EMC3, EMC4, EMC7, EMCN, EMG1, EML1, EML2, EML3, EMP1, ENG, ENGASE, ENO2, ENSA, ENTPD4, ENTPD6, EPHX2, EPN2, EPN3, EPS15, EPS15L1, ERAP1, ERBB2, ERC1, ERCC1, ERGIC2, ERGIC3, ERO1A, ESAM, ESD, ESYT1, ETF1, ETFA, ETFDH, ETFRF1, ETNPPL, EVL, EXOSC10, EXOSC7, EXOSC8, EXT1, EXT2, EZR, F2R, FAAP20, FABP3, FABP4, FADS1, FAF1, FAM114A2, FAM120A, FAM219B, FAM220A, FAM228B, FAM3C, FAM76B, FAM78A, FARP1, FARSB, FASTKD5, FAT1, FBLN1, FBLN2, FBXL17, FBXO11, FBXO21, FBXO32, FBXO9, FBXW2, FBXW7, FCGRT, FCN3, FDPS, FERMT2, FGF7, FGGY, FH, FHIP1B, FHOD3, FIBIN, FIBP, FILIP1, FITM1, FKBP10, FKBP3, FKBP9, FLNB, FLNC, FLOT1, FLYWCH1, FMC1, FMOD, FNBP4, FNTB, FOXN3, FOXRED1, FPGS, FRY, FSD2, FSTL3, FTH1, FTSJ3, FUBP1, FUBP3, FUCA2, FUS, FXN, FXR2, FXYD1, FXYD5, FXYD6, FYCO1, FZD1, G0S2, G3BP2, GAA, GABARAPL2, GADD45A, GADD45G, GADD45GIP1, GALNT1, GALNT18, GALT, GARNL3, GART, GAS6, GATA6, GATB, GATD1, GBP2, GCLC, GCNT2, GCOM1, GDE1, GDI2, GDPD3, GEM, GFUS, GGCT, GHITM, GINM1, GIT1, GJA4, GKAP1, GLRX2, GLT8D2, GLYR1, GMPR2, GNAI2, GNAS, GNB1, GNB2, GNB3, GNG5, GNG5B, GNL1, GNL2, GNPTG, GNS, GOLGA1, GOLGA2, GORASP1, GPAA1, GPANK1, GPAT3, GPATCH4, GPBP1L1, GPD1, GPD1L, GPI, GPN2, GPR107, GPRC5B, GPS1, GPS2, GPSM1, GPT, GPX3, GPX4, GRB10, GRB14, GRINA, GRPEL1, GRSF1, GSDMD, GSK3B, GSN, GSPT1, GSR, GSTM2, GSTM4, GSTO1, GTF2A2, GTF2F1, GTF3A, GTF3C1, GUCD1, GUCY1A1, GUK1, GYG1, H1-2, H2AC6, H2BC21, H2BC5, H3-3B, H3-5, HADHB, HAND1, HAND2, HAUS7, HBA2, HBB, HBEGF, HBS1L, HDAC1, HDAC10, HDAC3, HDAC7, HDDC2, HDDC3, HDGF, HDGFL3, HDHD2, HDIP1, HDLBP, HEATR5A, HEATR5B, HEBP1, HECTD1, HECTD3, HECTD4, HEPH, HERC1, HERC2, HES1, HES4, HEXA, HEXB, HEY1, HGS, HIBCH, HIGD1A, HIGD2A, HIKESHI, HJV, HK1, HLA-A, HLA-B, HLA-C, HLA-DPA1, HLA-DPB1, HLA-DQA1, HLA-DQB1, HLA-DRA, HLA-DRB1, HLA-E, HLA-F, HMBS, HMGB1, HMGB2, HMGN1, HMGN2, HMGN3, HMOX2, HNRNPA0, HNRNPA1, HNRNPA1L3, HNRNPA2B1, HNRNPA3, HNRNPC, HNRNPD, HNRNPDL, HNRNPH1, HNRNPL, HOMER1, HOMER2, HOPX, HP1BP3, HSBP1, HSD17B10, HSD17B4, HSD17B8, HSF1, HSP90AA1, HSP90AB1, HSPA1A, HSPA1B, HSPA2, HSPA9, HSPB1, HSPB2, HSPB3, HSPB8, HSPBP1, HSPD1, HSPE1, HSPG2, HTATIP2, HTRA1, HUS1, HYAL1, HYCC1, HYI, HYPK, ICAM2, ICAM3, ICMT, ID1, ID3, IDE, IDH1, IDH2, IDH3A, IDH3G, IER2, IER3, IER5, IFI27, IFI27L1, IFI6, IFITM1, IFRD1, IFT43, IFT46, IGF2, IGF2BP2, IGFBP3, IGFBP5, IGFBP6, IL11RA, IL32, IL33, IL6ST, ILK, ILKAP, ILRUN, IMMT, IMPA2, INAFM1, INMT, INO80, INO80E, INSYN1, INTS1, INTS11, INTS12, INTS13, INTS3, INTS8, IPO7, IQSEC1, IRF2, IRF3, IRF7, IRF9, IRS2, IRX4, ISCA2, ISCU, ISG15, ISLR, IST1, ITFG1, ITGA11, ITGB1, ITGB1BP1, ITIH5, ITM2B, ITPA, ITPK1, ITPRID2, ITPRIP, IVD, IWS1, JAK1, JAK2, JAM3, JCAD, JMJD1C, JUN, JUNB, JUND, JUP, KALRN, KANK1, KANK2, KANSL3, KARS1, KAT2B, KAT5, KAT8, KCND3, KCNH2, KCNIP2, KCNJ4, KCTD9, KDM5C, KDR, KEAP1, KHDC4, KHDRBS1, KIAA0232, KIAA1143, KIAA1191, KIF13A, KIF1C, KIF21A, KIF3A, KIF5B, KLC1, KLC4, KLF2, KLF4, KLHL18, KLHL21, KLHL31, KLHL36, KLHL38, KLHL41, KPNA1, KPNA3, KPNA4, KRABD3, KRCC1, KRI1, KRIT1, KRR1, KRT8, LACTB, LACTB2, LAMA2, LAMB2, LAMC1, LAMP1, LAMTOR1, LAMTOR4, LAPTM4A, LAPTM4B, LARGE1, LARP1, LARP6, LARS1, LBHD1, LCAT, LDB2, LDHA, LENG8, LGALS3BP, LGALS9, LGI4, LGR4, LHFPL6, LHPP, LIG3, LIN7B, LMAN1, LMBR1L, LMF2, LMOD2, LMOD3, LNPK, LOC730098, LOXL1, LPCAT3, LPCAT4, LPL, LRMDA, LRP5, LRPPRC, LRRC2, LRRC39, LRRC41, LRRC47, LRRFIP2, LSG1, LSM1, LSM10, LSM4, LSM5, LSM8, LSMEM2, LSP1, LTAP1, LTBP1, LTBP2, LTBP3, LTBP4, LUC7L, LUC7L2, LUM, LY6E, LYPLA1, LYPLAL1, LYRM1, LYVE1, LZIC, MACROH2A1, MAFK, MAGOH, MAGT1, MAN1B1, MAN2A2, MAN2C1, MAP1LC3A, MAP1S, MAP2K2, MAP3K11, MAP3K3, MAP3K5, MAP4K3, MAPK1, MAPK12, MAPK8IP3, MAPK9, MAPKAP1, MAPKAPK3, MAPRE1, MAPRE2, MARCHF2, MARCHF3, MARCHF5, MARCHF8, MARK1, MARK3, MARVELD1, MAT2B, MATN2, MAU2, MAX, MBD2, MBD4, MBD6, MCAM, MCCC1, MCEE, MCFD2, MCL1, MCUR1, MDN1, MDP1, ME1, ME2, MEAF6, MED17, MED29, MED4, MEGF8, MEIS1, MEIS2, METAP1, METRN, METRNL, METTL21A, METTL25B, METTL26, METTL5, MFAP4, MFHAS1, MFN1, MFSD1, MGLL, MGST1, MIA3, MIB2, MICAL3, MICALL2, MICOS10, MICU2, MIDN, MIEF2, MIEN1, MIMS2, MITD1, MIX23, MKKS, MKRN1, MKRN2, MLEC, MLH1, MLIP, MLLT11, MLX, MLYCD, MMP15, MMP2, MMRN2, MMS19, MMUT, MOAP1, MOB4, MOCS2, MOSPD1, MPC2, MPDZ, MPHOSPH6, MPV17, MRAS, MRC2, MRFAP1, MRPL13, MRPL17, MRPL2, MRPL20, MRPL24, MRPL27, MRPL28, MRPL3, MRPL33, MRPL34, MRPL36, MRPL39, MRPL4, MRPL48, MRPL49, MRPL50, MRPL51, MRPL54, MRPS15, MRPS23, MRPS24, MRPS25, MRPS26, MRPS28, MRPS31, MRPS33, MRPS34, MRPS5, MRPS9, MSI2, MSRB2, MT1E, MTDH, MTERF2, MTERF3, MTERF4, MTFP1, MTIF2, MTIF3, MTMR10, MTRF1, MTSS1, MTSS2, MTURN, MTUS1, MTUS2, MXI1, MXRA7, MXRA8, MYCBP2, MYG1, MYH6, MYL12A, MYL6B, MYO15B, MYO18B, MYOM2, MYPN, MZT2B, N4BP1, N4BP2L2, NAA50, NADK2, NAGK, NAMPT, NAP1L4, NAPRT, NARF, NARS1, NASP, NAXD, NAXE, NCAM1, NCAPH2, NCBP2, NCBP3, NCDN, NCEH1, NCK1, NCKAP1, NCKIPSD, NCOA3, NCOR1, NDE1, NDFIP1, NDN, NDRG1, NDRG2, NDRG3, NDUFA11, NDUFA12, NDUFA2, NDUFA5, NDUFA6, NDUFA9, NDUFAB1, NDUFAF1, NDUFAF3, NDUFAF4, NDUFAF6, NDUFAF8, NDUFB10, NDUFB3, NDUFB5, NDUFB7, NDUFS2, NDUFS3, NDUFS5, NDUFS6, NDUFS7, NDUFS8, NDUFV1, NDUFV2, NEBL, NECTIN2, NEDD8, NEIL2, NENF, NES, NEURL1B, NFIX, NFS1, NFU1, NFYB, NGLY1, NHERF1, NHP2, NIFK, NINL, NIPSNAP2, NISCH, NIT2, NKIRAS1, NME3, NME4, NMRK2, NMT1, NNT, NOL3, NOP53, NOP56, NOTCH4, NPDC1, NPLOC4, NPPA, NPPB, NPRL3, NPTN, NQO1, NR1D1, NR1H2, NRBP2, NSFL1C, NSMAF, NT5DC2, NTAN1, NUB1, NUBP2, NUCB1, NUCKS1, NUCLEOLIN, NUDT16L1, NUDT22, NUDT4, NUDT4B, NUDT5, NUFIP2, NUMB, NUP188, NUP214, NUP85, NUP88, NUP93, NUPR1, NXN, OAZ1, OAZ2, OCIAD1, OCIAD2, ODC1, OGN, OLA1, OLFML3, OMA1, OPTN, ORC2, ORMDL3, OSBP, OSBPL1A, OSBPL5, OSGEP, OTUB1, OTUD1, OVCA2, OXA1L, P3H3, P4HTM, PACS1, PACSIN3, PAFAH1B1, PAIP1, PAIP2B, PALLD, PANK4, PARD3, PARP1, PARP6, PAWR, PAXX, PCBP1, PCBP2, PCBP4, PCCA, PCCB, PCID2, PCIF1, PCMTD1, PCNA, PCNX1, PCNX4, PCOLCE2, PCYOX1, PCYT1A, PDAP1, PDCD10, PDCD5, PDCD6, PDCD6IP, PDGFD, PDHB, PDIA6, PDLIM1, PDLIM2, PDLIM3, PDLIM5, PDLIM7, PDP1, PDS5A, PDZRN3, PEBP1, PEBP4, PEF1, PELP1, PERP, PEX11B, PEX16, PEX2, PEX3, PFDN5, PFDN6, PFKL, PFKP, PGAM2, PGAP2, PGAP3, PGD, PGGHG, PGM5, PGRMC2, PHACTR1, PHF1, PHF20L1, PHF21A, PHKA2, PHLDA3, PHLDB1, PHLDB2, PHPT1, PHYKPL, PI16, PI4KB, PIEZO1, PIGG, PIGK, PIGQ, PIGY, PIK3C3, PIK3CB, PIK3IP1, PILRB, PIN1, PIP5K1B, PIR, PITPNA, PITPNM1, PKD1, PKM, PKP2, PKP4, PLA2G12A, PLA2G2A, PLA2G4C, PLA2G6, PLAA, PLAC9, PLAGL1, PLCD3, PLCG1, PLCL2, PLCXD3, PLD1, PLD3, PLEKHA2, PLEKHA4, PLEKHB1, PLEKHG2, PLGRKT, PLIN5, PLOD2, PLVAP, PLXDC1, PLXNB1, PML, PMP22, PMVK, PNKD, PNPLA2, PNPLA8, PNPT1, PODN, PODXL, POLR1E, POLR1H, POLR2A, POLR2B, POLR2C, POLR2G, POLR2J, POLR2K, POLR2M, POLRMT, POPDC1, POPDC2, POPDC3, POT1, PPA1, PPARGC1A, PPDPF, PPFIA4, PPID, PPIL1, PPIP5K2, PPM1A, PPM1G, PPOX, PPP1CC, PPP1R12A, PPP1R12B, PPP1R14B, PPP1R14C, PPP1R15A, PPP1R1A, PPP1R2, PPP1R3A, PPP2R1A, PPP2R5C, PPP3CB, PPP4C, PPP4R1, PPP4R3A, PPP5C, PPP6C, PPP6R1, PPP6R3, PPT2, PPTC7, PRDX1, PREB, PRELID3B, PRIMPOL, PRKAA1, PRKAA2, PRKAB1, PRKAG2, PRKAR2A, PRKCSH, PRKD2, PRKDC, PRKRA, PRMT7, PRODH, PROSER1, PRPF19, PRPF3, PRPF40A, PRPF8, PRRC2A, PRSS23, PRXL2A, PSENEN, PSMA2, PSMB10, PSMB4, PSMB5, PSMB7, PSMC3, PSMC4, PSMD1, PSMD12, PSMD13, PSMD3, PSMD6, PSMD7, PSME3IP1, PSME4, PSMG2, PTGFRN, PTGR1, PTGR3, PTH1R, PTK2, PTN, PTOV1, PTP4A2, PTPN1, PTPRU, PTS, PUF60, PVR, PXDC1, PXDNL, PXN, PXYLP1, PYCR2, PYGB, PYURF, QKI, QPRT, QTRT1, RAB10, RAB11B, RAB11FIP3, RAB13, RAB14, RAB20, RAB29, RAB31, RAB34, RAB3GAP1, RAB3IP, RAB4B, RAB6B, RAB6D, RAB7A, RAB8A, RABAC1, RABEP1, RABGGTB, RAC1, RAD1, RAF1, RALA, RAMACL, RAMP2, RANBP3, RANBP9, RANGAP1, RAP2C, RAPGEF1, RARA, RARRES1, RASIP1, RASSF1, RBBP4, RBBP6, RBBP7, RBCK1, RBIS, RBM14, RBM17, RBM18, RBM23, RBM28, RBM34, RBM39, RBM41, RBM42, RBM6, RBPMS2, RCAN1, RCAN2, RCN3, RCOR3, RD3L, RDH14, RDX, REPIN1, RETREG1, REV1, REX1BD, REXO4, RFC1, RFC4, RFK, RFX1, RFXANK, RGL2, RGL3, RGS11, RGS3, RHBDD2, RHBDF1, RHEB, RHOB, RHOT1, RHOT2, RIC8B, RIDA, RILP, RILPL1, RIOK2, RIOK3, RIPOR1, RIPOR3, RMDN1, RNASEK, RND3, RNF123, RNF14, RNF146, RNF157, RNF166, RNF181, RNF187, RNF19A, RNF220, RNF31, RNF34, RNF40, RNF6, RNF7, RNMT, RNPC3, RNPEP, ROMO1, RP9, RPA1, RPAP3, RPL13A, RPL14, RPL15, RPL22, RPL23, RPL23A, RPL24, RPL26, RPL28, RPL30, RPL32, RPL35, RPL35A, RPL36AL, RPL37, RPL38, RPL4, RPL6, RPLP1, RPLP2, RPN1, RPP25L, RPRD1A, RPS13, RPS19, RPS20, RPS24, RPS25, RPS27A, RPS27L, RPS29, RPS5, RPS6KA2, RPS6KA3, RPS6KL1, RPS7, RPS9, RPSA, RPUSD3, RRAGA, RRAGD, RRAS2, RRM1, RRM2B, RRN3, RRP12, RSL1D1, RSRC2, RSU1, RTCB, RTL8A, RTL8B, RTN2, RTN4, RTRAF, RUSF1, RUVBL2, RWDD1, RWDD3, RXRB, RYK, S100A10, S1PR1, S1PR3, SAFB, SAMD1, SAMD4B, SAP18, SAP30BP, SAP30L, SAR1A, SATB1, SCAF1, SCAMP4, SCAND1, SCARB2, SCN2B, SCN7A, SCOC, SCRIB, SCRN2, SCRN3, SDC2, SDC4, SDF4, SDHB, SDHC, SDHD, SEC16A, SEC23A, SEC61G, SEC63, SECISBP2L, SEL1L, SELENBP1, SELENOH, SELENOK, SEM1, SEMA3B, SEMA3C, SEMA4C, SEMA6C, SENP2, SEPHS1, SEPTIN10, SEPTIN4, SERBP1, SERP1, SERPINA3, SERPINB6, SERPINI1, SERTAD3, SESN1, SESTD1, SETD3, SF3A1, SF3A2, SF3B2, SF3B3, SFXN1, SGCA, SGCB, SGSH, SGSM2, SH2B1, SH2D3C, SH3D19, SH3GLB1, SH3GLB2, SH3KBP1, SHB, SHC2, SHFL, SHOC2, SIAE, SIDT2, SIK1, SIKE1, SIN3B, SIPA1, SIPA1L2, SIRT2, SIVA1, SKA2, SKIC2, SKP1, SLAIN2, SLC12A4, SLC12A6, SLC15A3, SLC25A11, SLC25A12, SLC25A29, SLC25A3, SLC25A45, SLC25A46, SLC25A6, SLC26A9, SLC27A3, SLC29A2, SLC30A5, SLC35A4, SLC35F5, SLC38A1, SLC38A10, SLC39A13, SLC3A2, SLC41A1, SLC66A2, SLC67A1, SLC75A1, SLC9A1, SLC9D1, SLCO2B1, SLTM, SMAD6, SMAD7, SMAP2, SMARCA1, SMARCA5, SMARCC2, SMARCD1, SMC1A, SMCO1, SMCO4, SMG6, SMIM10L1, SMIM26, SMIM29, SMIM30, SMOC2, SMPX, SMTNL2, SMYD1, SNAP47, SNAPC5, SNAPIN, SNRNP200, SNRNP35, SNRPA1, SNRPD2, SNRPE, SNRPG, SNU13, SNW1, SNX1, SNX12, SNX13, SNX14, SNX17, SNX19, SNX3, SNX4, SNX6, SOCS2, SOD3, SOS1, SOX18, SPAG7, SPAG9, SPARCL1, SPART, SPATA20, SPATA24, SPCS1, SPEG, SPINT2, SPIRE1, SPMIP6, SPNS1, SPON2, SPPL2B, SPPL3, SPRY1, SPRY2, SPRY4, SPRYD3, SPTBN1, SQSTM1, SRA1, SREBF1, SRL, SRP14, SRP19, SRPK1, SRPRA, SRRM1, SRRM2, SRRT, SRSF1, SRSF10, SRSF11, SRSF2, SRSF3, SRSF6, SRSF7, SS18, SSBP1, SSBP3, SSBP4, SSH3, SSPN, SSR1, SSU72, ST3GAL1, ST3GAL6, ST6GALNAC4, ST7, STAG2, STARD10, STARD3, STAT3, STAU2, STIM1, STING1, STK24, STK3, STN1, STOML2, STRADB, STRN4, STT3B, STUB1, STX2, STX4, STX7, STX8, STXBP6, STYXL2, SUCLA2, SUCLG1, SUGP1, SULF2, SUMF2, SUMO1, SUMO2, SUMO3, SUPT20H, SURF4, SUSD6, SVBP, SVEP1, SVIP, SYNC, SYNCRIP, SYNGR2, SYNPO2L, SYPL1, SYT7, TAB2, TAF12, TAF1D, TAMALIN, TANK, TAOK2, TAOK3, TAPBP, TAPT1, TARS2, TARS3, TATDN1, TAX1BP3, TBC1D17, TBC1D4, TBCA, TBCD, TBL3, TBPL1, TBX20, TBX3, TCAP, TCEAL8, TCF25, TCIRG1, TCP1, TEAD1, TEAD2, TEAD3, TECR, TELO2, TENT2, TENT5A, TERF2IP, TEX2, TEX261, TFDP2, TFPI, TGFB1I1, TGFB3, TGFBI, TGIF2-RAB5IF, THAP1, THBD, THBS2, THBS3, THBS4, THEM4, THNSL2, THOC5, THOC7, THRA, THSD4, TIA1, TIAL1, TIE1, TIMCC, TIMM17A, TIMM21, TIMM44, TIMM50, TIMM9, TIMMDC1, TIMP2, TKFC, TKT, TM9SF4, TMBIM4, TMC6, TMCC1, TMED10, TMED4, TMED5, TMED9, TMEM109, TMEM11, TMEM123, TMEM128, TMEM129, TMEM134, TMEM14B, TMEM14C, TMEM160, TMEM167B, TMEM168, TMEM175, TMEM176A, TMEM176B, TMEM178B, TMEM192, TMEM204, TMEM205, TMEM214, TMEM219, TMEM222, TMEM223, TMEM245, TMEM256, TMEM258, TMEM35B, TMEM43, TMEM50A, TMEM50B, TMEM54, TMEM63B, TMEM71, TMEM80, TMEM9, TMLHE, TMTC1, TMX4, TNFRSF12A, TNFRSF14, TNFRSF25, TNFSF12, TNIP1, TNNI1, TNNI3, TNNI3K, TNNT1, TNNT3, TNPO1, TNXB, TOLLIP, TOMM20, TOMM70, TP53BP1, TP53BP2, TP53I13, TP53INP2, TPCN1, TPD52, TPI1, TPM2, TPPP, TPRG1L, TPRKB, TPRN, TPST2, TPT1, TRA2B, TRAK1, TRAM1, TRAP1, TRAPPC2L, TRAPPC3, TRAPPC4, TRAPPC6A, TRAPPC6B, TRAPPC8, TRDN, TRIM16, TRIM27, TRIM28, TRIM37, TRIM41, TRIM69, TRIO, TRIP10, TRIP12, TRIP6, TRIT1, TRMT1L, TRMT61B, TRPC4AP, TRPM4, TRPM7, TRPT1, TRUB1, TSC2, TSC22D2, TSC22D4, TSEN34, TSG101, TSLIG1, TSLIG3A, TSLIG3C, TSPAN12, TSPAN31, TSPAN32, TSPAN4, TSPAN9, TSPYL1, TSR1, TSSC4, TSTD1, TSTD2, TTC1, TTC13, TTC14, TTC33, TTLL3, TTN, TUBA3D, TUBA3E, TXN2, TXNDC12, TXNDC15, TXNL1, TXNL4A, TXNRD1, TXNRD2, TYMP, TYRP1, U2AF2, UBA3, UBA7, UBAC1, UBAC2, UBAP2, UBB, UBE2B, UBE2D3, UBE2E2, UBE2F, UBE2G1, UBE2G2, UBE2I, UBE2Q1, UBE2Q2, UBE2V1, UBE3A, UBL4A, UBL5, UBL7, UBP1, UBR3, UBR4, UBR5, UBXN1, UCHL1, UCHL5, UCK1, UCP2, UFD1, UGGT1, UGP2, ULK1, ULK2, UNC119, UNC50, UPF1, UPF2, UPP1, UQCC5, UQCC6, UQCRB, UQCRC2, UQCRH, UQCRHL, UQCRQ, URGCP, URM1, UROD, USF1, USF2, USO1, USP11, USP13, USP24, USP25, USP28, USP32, USP36, USP48, USP7, UTP11, UXS1, VAMP2, VAMP5, VAPB, VARS2, VCF1, VCF2, VCP, VDAC1, VDAC2, VEGFA, VEGFB, VEZF1, VIM, VLDLR, VPS13C, VPS26C, VPS29, VPS35L, VPS45, VPS50, VPS51, VPS9D1, VSIG4, VTI1B, VTN, VWA1, VWA8, VWF, WAC, WASHC3, WASHC5, WBP1, WDR12, WDR18, WDR26, WDR33, WDR59, WDR6, WDR77, WDR83OS, WDR90, WDTC1, WEE1, WFS1, WIPI2, WLS, WNK2, WTIP, WWP1, XIRP1, XIRP2, XPR1, YARS1, YBX3, YIF1A, YIPF2, YIPF4, YKT6, YLPM1, YME1L1, YWHAB, YWHAE, YWHAG, YWHAQ, YY1AP1, ZBTB44, ZBTB47, ZBTB48, ZC3H14, ZC3H8, ZCRB1, ZDHHC14, ZDHHC7, ZEB2, ZFP36, ZFYVE21, ZFYVE27, ZHX3, ZMIZ2, ZMYND11, ZNF106, ZNF251, ZNF274, ZNF32, ZNF414, ZNF415, ZNF428, ZNF480, ZNF580, ZNF682, ZNF688, ZNF768, ZNF770, ZNG1A, ZNHIT1, ZSCAN18, ZZEF1
